Paper: PMC11152612
Gene lists read by software from the paper's tables and supplementary files (Rummagene). Names were converted to human gene symbols, whatever the organism studied; row order is not kept.

Column: main.nxml-Table_1-Gene_Expressionrank_no_1
Genes (8): UGT1A10, MAGEA1, SFTA2, CST1, C6orf15, CLPSL2, MS4A15, CST4

Column: main.nxml-Table_1-Differential_gene_expressionrank_no_1
Genes (8): SCT, SI, SPP2, CIMIP5, R3HDML, GPC3, DKK4, BHLHA9

Column: main.nxml-Table_1-Count_of_negative_gene_expressionrank_no_1
Genes (8): ETNPPL, SLC17A8, SLC22A3, HJV, TMEM238, GPRIN2, GPC3, SLC5A8

Column: main.nxml-Table_1-Expression_prioritization_indexrank_no_1
Genes (7): SLC17A8, WIF1, ETNPPL, MUC6, CIDEC, C4BPA, GPC3

Column: mmc1.xlsx-BRCA-GENE
Genes (97): MAZ, ERBB2, PSENEN, JTB, H2AC19, PLPP4, POTEC, PGK2, FLYWCH2, MS4A18, NUDT16L1, CCR4, KLF16, ZNF552, C11orf98, VGF, CACFD1, ANTKMT, QPRT, FGD3, NAT1, IGFALS, H2AP, SUSD3, H2AC18, IL19, SQLE, SPANXB1, SMYD3, ILDR2, TCL1B, PAXX, COMMD5, CCN4, P4HA3, TRPS1, TPRN, TIMM17A, HSD17B6, MMP11, H3C4, MRPS34, LAGE3, ROGDI, NAXE, NUBP2, PSKH2, PAK4, SOX12, NVL, NMRAL1, CLPS, NDUFAF6, MBOAT7, GAL3ST2, H4C3, ZNF48, CENPX, SLC50A1, SNRNP25, ADAM19, TUBA4B, ELOB, KCNK6, NANS, GRM4, METRN, NME3, CGA, POLR3K, DRAP1, H2BC12, STARD10, CLDN25, CERS2, SLC17A8, TMEM270, NECTIN2, SIGIRR, ATP2A3, MAG, LRRC15, CFL1, PAGR1, ARF1, PARD6B, TMEM9, ADAMTS14, TIMM17B, DNAJC1, SCT, MS4A15, SLC22A24, ANXA9, RND1, ANGPTL6, IFNB1

Column: mmc1.xlsx-CHOL-GENE
Genes (95): FDCSP, IBSP, TINAG, CCDC33, EVX1, KLK1, DAND5, LENEP, ALOXE3, MCIDAS, ASCL5, ISL2, DLX4, TNNT1, PSORS1C2, IL1A, CD177, WIF1, BLACAT1, CST1, FABP6, BEST3, CDC20B, GHRHR, SPRR3, HOXB9, ALDH3B2, ZNF695, ACTBL2, XKR5, CDK5R2, GRM5, HOXC9, TMEM190, SMIM23, CRHR1, LEMD1, MARCHF10, PRKCG, B4GALNT2, PPP1R14D, EPS8L3, LMO1, CKMT1B, TMC2, PPP1R14C, CIMIP5, C1QL4, TRPC7, LKAAEAR1, PGC, DMBX1, GCM1, AARD, TEX19, ARMC3, ALOX12B, TNNI3, MYADML2, NKX3-2, PAEP, WNT3A, PSORS1C1, SCGB1D2, CEACAM7, KRTAP5-1, SPATA12, SPMIP3, PRSS1, ADGRF4, SLC5A8, PITX1, OTOG, SFTPA2, SPACA4, NRSN1, SHISA8, GRP, TUBB3, IRX2, H3-4, REG1A, SLC6A14, CHRNB2, ZP1, KCNG3, SMIM45, DAW1, H2BC26, HOXB13, DMBT1, NKX2-5, DRP2, STRA6, NMU

Column: mmc1.xlsx-COAD-GENE
Genes (98): KRT80, TGIF2, KRTAP3-3, GJC3, ESM1, WNT7B, FEZF1, FGA, COL10A1, ZNF121, DMRT3, PPM1H, MUC6, AJUBA, WNT3, SFTA2, RIPK2, CXCL3, SMLR1, VTCN1, NOTUM, IGFL4, EPOP, RP1, HOGA1, C9orf57, CYP4X1, SH3TC2, CXCL17, CFAP92, CLEC5A, PAH, FGF20, TMEM97, SERPIND1, TSPEAR, IFT56, COMP, SPRR2D, ITGBL1, CXCL5, WFDC10A, ASB9, CSE1L, CEMIP, KLK6, FJX1, HOMER1, TNFRSF12A, PDCD2L, LY6G6F-LY6G6D, CHST4, CDH3, FCN3, DUSP14, MMP7, TMPRSS5, WNT2, FAM89A, KCNA10, LRP8, GTF3A, RFC3, CGREF1, DKK4, MSX1, NKD1, SLC2A12, IZUMO1, GPR3, SLC22A12, KLC3, DNAH2, EPHX4, METTL1, BFSP1, SLC22A2, RASL10B, CST2, MSX2, NACA2, SEC14L2, SLC22A3, PHLDA1, SP5, FOSL1, EVA1A, CEACAM18, IGFL1, PPBP, FGB, MTHFD1L, CLDN2, INHBA, BGN, TG, APOA2, WT1

Column: mmc1.xlsx-LIHC-GENE
Genes (98): TAC4, MYBPC1, RPL36A-HNRNPH2, DCAF4L2, BRINP3, DCAF4L1, CIB3, GRPR, PRDM9, KCNE5, MYO18B, PRAMEF8, SCX, ZNF732, TMEM151B, CLEC18A, TMEM269, CLEC2L, FSTL4, BEST4, ZSCAN5C, HOXD1, GABRR3, HHIPL2, OR8G5, ZNF99, MYBPHL, OLFML2B, SIX2, SSX1, MAGEC2, CDH9, OSR2, MCCD1, HOXD3, C20orf144, TLCD3B, CPLX2, BANF2, MAGEC1, PRDM7, AKAP14, IGDCC3, DDX53, LYG2, SLC22A6, C11orf16, THBS4, PRRG3, RHO, DLX5, PPP4R3C, DCAF8L1, OCM, GJA10, SIX4, SULT1C2, BPIFA2, DCAF8L2, EGF, EBF2, TGM4, SLC34A3, COL9A1, NUP210L, EGFL6, SSX5, OR51E1, MAGEB17, SAPCD1, FBXO43, ARL13A, C9orf50, SLC22A8, XAGE5, CSMD1, PAGE4, KCNJ9, CTAG2, APLN, TGIF2LX, MDK, MAGEB1, RFX8, TMSB15A, FAM180B, ISX, COX7B2, SLCO1C1, SIX1, NAA11, GPC3, FATE1, LY6H, NPFFR2, TRIM71, COL15A1, MAGEA1

Column: mmc1.xlsx-LUAD-GENE
Genes (97): DCST2, GUCA1A, GTSF1L, KDELR3, HMGB3, CRABP2, RHBDL1, AKR1D1, GREM1, TFAP2D, NETO1, DNAJC12, XAGE1A, ETNPPL, CRYGN, CLPSL2, SPINK1, SLC28A1, EFNA4, SPP2, MC4R, SOHLH2, LHFPL5, LGR4, ACY3, P2RY6, BRDT, NAT16, PRDM12, NRK, ERVV-1, DAZL, SUMO4, CCDC185, TBXT, AFM, NKAIN3, OR4C6, GYG2, PDX1, FCRL4, PYCR1, INSL4, POU3F2, PLA2G2C, BPIFB4, PITX2, KCNC2, CILP2, PTPRH, KISS1R, UGT2B11, H4C11, IL1RAPL2, HNF4G, GH2, TEX11, GPT2, LGI2, AKR7A3, TBX10, FTCD, MC5R, DCST1, PROC, STEAP1, RASGEF1C, XAGE1B, RNF186, C11orf86, PCP4, TEX55, SPMIP9, CLPSL1, ATP6V1C2, APOBEC1, GOLM1, B3GNT6, DDIT4L, WFDC3, ONECUT1, ITGA11, VSX1, ARSH, SNORC, SLC2A5, UGT2B15, TMEM82, ATP10B, LGSN, ALG1L2, SEPTIN12, THBS2, ANGPTL3, SLC24A2, TEX48, SLC7A10

Column: mmc1.xlsx-PAAD-GENE
Genes (91): SERTM1, CGB5, ANKS4B, IQCF1, NUPR2, C2orf72, SLCO1B3-SLCO1B7, CFAP141, ALPI, SPINK14, ANGPTL5, ZSCAN4, FABP2, SMCO1, TMEM238L, IHH, ERICH2, SDR16C5, UGT2B10, CIDEC, TSPAN1, MUCL3, MSLN, SPANXN3, CGB8, UCN3, CIMIP1, ZNF816-ZNF321P, MINDY4B, CLCA1, CYP2C19, MEP1B, DNAAF6, NDST3, MLPH, FOXL1, GPRC5A, MS4A10, SLC28A2, EREG, SLITRK3, IL17C, UGT1A1, CTSE, TRIM31, TFF2, FABP1, CAPN8, VSIG2, C3orf85, LYPD2, S100P, C1orf87, HMGCS2, DEFA5, BCAS1, REG4, PLAAT2, AGR2, RTP1, ANXA13, SCGB1A1, DEFB1, FOXA2, SPINK4, GC, ALPP, ONECUT3, PRAP1, TFF1, KCNK2, CFAP99, AGR3, NCBP2L, UPK3BL1, MRAP, CGB3, TAAR1, CT83, TSPAN8, APOC3, SI, LRRC31, S100G, CCK, ALDH3A1, MAS1L, UGT1A10, SULT1C3, CAPZA3, NKX6-2

Column: mmc1.xlsx-READ-GENE
Genes (95): MEIOSIN, TSPO2, LYZL4, BHLHA9, PABPC1L, STPG3, KRTAP3-1, PRSS33, CEL, F7, AKR1C4, ORM2, FOXQ1, KISS1, SOX14, C8orf74, IGSF23, LPO, FAM3B, ASCL2, FGF23, PROZ, APOA5, CBX2, IFITM5, KRT23, SERPINA4, CORIN, NFE2L3, SIM2, C1orf105, UROC1, TTC16, DPEP1, WFDC9, NKD2, OBP2B, CCDC198, LY6G6F, ACSL6, KRT35, SPTBN5, HCRT, REG3A, SLC6A6, AFP, ZNF280A, ATP6V0A4, KRTAP5-4, GRIN2D, GRIN2B, XIRP1, VGLL1, ACAN, PRSS41, TCN1, FGF19, PRSS2, AMELX, SLC22A11, MPP4, STPG4, C6orf15, PRL, MLXIPL, KRT38, AKR1C8, CBY2, POU5F1B, CLDN1, LY6G6D, SLC13A3, PRR7, FGF3, CCNP, MC3R, CYP24A1, FGF4, MAGEB5, FUT1, TGFBI, ETV4, FGF8, SLCO4A1, CPNE7, SPZ1, TRIB3, SLCO1B3, WDR97, UNC5CL, SALL4, AZGP1, SEC14L4, STK31, USP26

Column: mmc1.xlsx-STAD-GENE
Genes (95): MAGEB16, MAGEA12, SLC17A1, BSPH1, KRTAP10-3, PRB4, PRSS58, GALNTL5, R3HDML, KRTAP10-4, OR52B2, CEACAM8, GALP, PIWIL3, RFPL4A, TBC1D21, PRAMEF17, OR10A5, C2orf78, ANKRD1, FNDC1, FBXO47, RSPH10B2, USP29, OR8A1, OR6S1, CPN1, NLRP5, HNF4A, IFNL2, ZNF716, OR5B21, FNDC7, SPATA3, HOXC10, BAAT, KNG1, MC2R, PRSS55, PRKACG, KRTAP5-9, IDI2, KIAA1210, PIWIL1, MEIKIN, APOBEC4, SPDYC, IZUMO3, RNF113B, OR10W1, RDH8, MMP8, DEFB123, C20orf173, HJV, CFAP107, STOML3, CCL15, ZNF679, HNRNPCL3, PRH2, SLC6A18, OTUD6A, OR10A4, ZNF479, MAGEA2, OR6A2, CD300LD, ALPG, C4BPA, SULT6B1, WFDC8, SLC22A16, CFAP47, OR10A2, RIPPLY1, CSRP3, CST4, C1QTNF9B, SPINT4, ALLC, OR1Q1, HOXC12, SFRP4, SPMAP1, HTR3D, ASB15, TAS2R38, SLC22A9, TAS2R46, PRR23C, CRYGB, SEMG2, TERB2, OR2D3
